Paper: PMC11578521 (part 2 of 2)
Gene lists read by software from the paper's tables and supplementary files (Rummagene). Names were converted to human gene symbols, whatever the organism studied; row order is not kept.

Column: pcbi.1012543.s006.xlsx-S4_uORF_conservation_scores-Unnamed_2
Genes (1773): WWP1, ATRX, RELN, PPM1F, TMEM79, FAM13C, C1orf105, SMAD7, NRARP, ARL5A, TMEM168, ZFP69, SGSM2, ZEB2, TBC1D5, DGLUCY, ERCC3, POMK, GANC, FZD6, RNF182, TFAM, LMBR1L, JMJD1C, DNAJC4, MARCHF3, ATG2B, HBS1L, INHBA, ZMYM6, AP1AR, ZNF41, TPST1, STK40, DICER1, CEP290, TMF1, PIKFYVE, FZD3, NLGN3, USP9X, RBCK1, WASF1, BRD4, FBXO45, PITPNM1, RGL1, CDK4, THOC5, HPS5, A4GALT, LHFPL2, ZNF619, PCSK9, STK16, NABP2, SPATS2, CTBP2, IVNS1ABP, ANKEF1, PKDCC, AIDA, SAV1, NEK4, ADAT1, NR1H2, NSMF, C17orf67, PCDH10, TBCCD1, PPM1H, EYA3, UBE3B, GCNT1, TRIM27, EIF5, FIBIN, TRAFD1, ITPRIPL2, ZNF614, CASKIN2, TMEM39A, MIPOL1, FAM135A, MINDY1, PRRC2B, ZBTB16, FAM111A, RNF144A, DGCR8, CABIN1, ATP2B4, E2F8, XPR1, TNFRSF19, RAD17, MID1, UVRAG, PKIB, HS3ST3A1, MVP, CYB561A3, EIF4G2, SP4, DENND2B, ZNF599, NCAPG2, DYNLL1, TRUB1, CREBL2, CMAS, STC2, METTL25B, SEPTIN9, LRRK1, MATN2, PTTG1, IGBP1, MAPK8IP1, LOXL1, EPHA3, SCLT1, GPSM2, CD36, PARP3, ZSCAN30, ANKRD50, BTAF1, SHOC2, NCAPD3, WBP1, SLC9D1, TMTC3, ZNF518B, TCF19, C12orf57, LHFPL6, MFSD6, ZDHHC21, ABCA3, RBSN, SERF2, UBTF, TLE3, PDGFC, TMEM106C, PRKD3, KCNH7, UBP1, BAHCC1, AHI1, PTEN, DDAH2, UNC13B, LYSMD3, MGAT1, POGLUT2, GTF3C5, EGR3, SYTL2, CHRM2, EMC8, ICE2, LRRC45, FLRT2, INPP4B, NUDT9, SEMA3A, SLC25A26, LRRC27, MARCHF8, CDH11, TAF7, ORC4, DHFR2, CNTRL, ITGB8, SOCS6, HYAL1, TULP4, LRRIQ3, FKTN, MINDY3, MARK2, EXTL3, IPO7, CNOT10, RPP25L, MYL6B, NF2, ENTPD7, C1RL, PPP1R3B, FGFBP3, ZBED8, ALCAM, GMPR2, CCDC71, USP38, ZFYVE9, EIF2D, UBAP1, DIDO1, NFIB, ABHD17A, JKAMP, ANKRD12, PKN3, PPM1A, ST6GALNAC4, GUCD1, TRMT2B, SPATA2, RPL31, ARID1A, ENTREP3, PLOD3, CDC42SE2, SLC25A40, RAB30, RB1CC1, NR1H3, ATP5PF, WDR89, WHAMM, PTPN21, SAR1B, REST, NTNG1, CDK16, HOMER1, PI4KB, FRS2, PTPA, USP37, FAM204A, ZNF83, CPT1C, KCNA5, MUTYH, SUPT20H, WDR24, IPO8, DNAJB2, GOLPH3, CHD9, PSPC1, METTL23, FZD1, FNDC3B, MBTPS1, KLF9, IGFBP4, GOLM1, SBF2, NIPAL3, NR1D2, TRIM69, KMT2E, SESN1, ZNF345, ZNF266, MARCHF4, ZNF75D, KLHL3, PPTC7, ZNF283, DYRK2, IFRD2, FURIN, INTS3, BMPR2, GABRP, IRF3, ZNF304, SCAP, ZC3H7B, PRR15, FGF1, HIC1, LMTK2, SENP6, RNF26, IKZF5, CLCN3, CACNB2, STRBP, ZBTB38, YIPF1, G2E3, TMEM138, HENMT1, HPCAL1, SMAD6, FAM167A, QSER1, SLCO5A1, SLC39A7, CEP15, SNX11, FBXL4, NUDT5, R3HDM1, ELOC, CSNK1G2, STAMBPL1, SNRNP25, PRELID1, POMGNT2, ARPC4, NFIL3, WIPI2, POLG, SLC66A1, ELMO2, IL17RE, ABTB2, PDE4DIP, ATP2B1, BDP1, ITSN1, ZNF391, LRRC14, SLC7A6, NOD1, DHTKD1, ZNF639, TLR3, S100A6, RALBP1, ZNF565, SENP5, METTL6, LRRC10, IL15, RAB3IP, KRCC1, LACC1, MOSPD3, NHLRC3, COMMD7, NCDN, FAM174A, ERG28, BCL2L11, CCNB1IP1, RMI1, MFAP3, ZDHHC16, DNAJC10, RUSC1, CYLD, AGL, HMGXB3, ZBTB21, PRDM10, PRMT2IP, LPXN, LRRC2, HTT, ADK, PSD3, TIMMDC1, DBF4B, ALS2, LRATD2, CNNM2, NME7, SIPA1L3, BMPR1A, KLHL24, FZD5, NPAT, B4GALT3, SLC39A9, WRNIP1, POFUT3, FOXO4, HRH2, ZNF420, SQLE, RNF146, ZMAT3, ZNF438, THRAP3, FOXO3, CDH13, LRRC8D, APLP2, HDHD3, LCMT1, SLC29A1, ERCC8, SPRYD3, ALKBH5, DENND2C, BCLAF1, TRIM14, RSPRY1, CDC42SE1, SGK3, BTD, UBN1, BCL9L, ZNF445, SSTR1, PHF21A, PHC2, SLC10A7, ALG12, TPST2, TMEM60, RRAGB, PREB, PTP4A3, MED1, EXTL2, FYCO1, MYOCD, TCAIM, AHDC1, SNX13, ZNF524, PSEN1, PEAK1, MMP15, C17orf100, TATDN2, CLDN7, TMEM94, MRRF, OARD1, NT5M, CNIH2, LRRC39, AVL9, TUSC3, PAFAH2, DYRK1B, SNUPN, BTN2A2, ISG20L2, CTPS1, HSPBP1, AGO3, SLC33A2, IRX3, ABAT, XRCC6, COA1, MYO9B, ZDHHC8, DHX34, SLC8B1, SPRY1, CHST9, KRIT1, MTERF1, ERAP2, BACH1, SAC3D1, MATCAP1, LGR4, PIGN, TXNRD1, USB1, CSK, NOL3, SLC41A1, ZNF649, MBOAT1, MAVS, SMPX, NEIL2, PDPR, GMCL1, METTL9, ENTPD5, TRAM1, LRRFIP2, RXRG, FBXW5, FBXO5, SLC37A1, ZBTB17, SLC2A3, LRRC8A, MANEA, TRAK2, BTN3A1, PLEKHA1, AGPAT4, CDHR1, DEMA1, C1S, ZBED8L, DAPK1, ZFAND2A, PCNX3, SLC25A51, FAABTP, ETV6, PALLD, MAF1, RANGAP1, SLC7A8, MAPK6, RNF6, ZNF180, EMC9, SESN2, METTL13, ZNF74, XRCC2, AKT1S1, NAB1, SLC75A1, LYPD1, IGDCC3, KAT6A, PDE3B, SLC20A2, ZNF860, KIF1C, FGF5, ATP10D, BET1, BECN1, CTNS, DPH2, HOXA1, KLHL2, HMGN5, GTF2H1, CHID1, BCL2, IMPDH1, RNF14, HIPK2, PIDD1, ANK3, ATRAID, ZNF383, SHTN1, ALAS1, SPSB4, MON1B, FASTKD4, PTPN14, PDE1C, SCHIP1, MEIS2, ZNF875, ETFDH, SSR1, JOSD2, CEP89, CHST3, FANCC, AKAP10, AREL1, C11orf24, TMEM183A, SOX4, TMEM65, PHF6, RREB1, PIK3CD, CTTN, SFMBT1, RHOJ, CASD1, USP8, MAN1A2, TBC1D20, CSNK1G3, PLAGL2, CWC22, WNK1, TMEM250, AZIN1, ALKBH8, SAT1, HDAC5, MARK3, BDH1, SCARB1, SLC38A7, SULF1, MYO10, EIF4G3, TMEM185B, TSC22D4, ARHGAP5, ZNF322, RAB9A, EXOC5, KCNMB4, PRR11, UCP2, CCNI, UBE2D3, ST3GAL2, FBXO46, AJUBA, DCAF16, LDB1, TICAM1, DCLRE1B, AGGF1, IST1, UBL3, GALNT18, GASK1B, FNDC3A, KATNBL1, TINF2, COL19A1, PABIR2, WIPF1, GPRIN3, MYO9A, BCL6, TBC1D17, LAMA4, HOXA3, ZNF76, KAT6B, MEGF9, AMPD3, ENTPD4, GJC1, ZNF329, WDR5B, MAPKAPK5, PCIF1, TRAPPC2, TAF2, WDR13, HMSD, MAP7D1, THAP5, VRK3, ADCY7, RALGDS, FBXL15, TTC9C, RNFT1, PUS1, NUAK1, PCSK7, GPSM3, BEX3, PDGFA, GPER1, NR2F6, FAN1, KLF7, TUBG2, SETX, OLFM1, TMEM140, EOLA2, KCNMA1, TWNK, C18orf54, DHX9, CCNH, TTLL5, EGLN2, TASOR2, BROX, BMP4, ZDHHC9, NUDT3, FEM1B, CD63, MAP3K21, DNAJC2, STIM2, NOL8, EXO1, SLC46A3, ZFP62, CLN8, ZNF394, FKRP, PEX2, CYB5D1, TMEM184C, FAM149A, ELP5, SATB1, SMURF2, DORIP1, JOSD1, ZNF829, ABCB9, HPS1, TRERF1, DMTF1, ZNF200, CHPF2, DNAJC22, HSD17B2, TRPS1, NCOR1, SGMS1, RCAN1, KITLG, MORN4, METTL16, IRS1, TRIM38, CALCRL, RUVBL2, RPS6KL1, PEX26, OXNAD1, TMEM208, SLAIN2, ST3GAL6, ACOT8, RPL10, POLD2, ANGPT2, TMEM100, MAST4, GNL3L, FEM1C, NBPF15, ZBED3, ROBO1, LYSMD1, PPP2R3A, CUTA, USP16, CNOT6, SEC22C, NCALD, PLEKHA3, XRCC3, ZDHHC5, WDFY2, DOCK5, SOCS1, SPEN, TECPR1, BMI1, DSE, NR1D1, CLMP, FAAP24, ROCK1, ORAI2, ANKH, CLCN4, LIMD1, LURAP1L, ETV1, MAP3K11, WAPL, IWS1, SPPL3, BBS9, ANKRA2, CXCL16, RABEPK, TMEM116, PANX1, EHBP1, CYB5A, VAC14, CAPN10, EMSY, SPAST, PAM, PREPL, PLD3, TTC9, TBXA2R, SCD5, EIF2S2, FASTKD1, ZNF736, ELMOD3, TTLL4, PRR7, DCLRE1A, B3GALT4, SP3, SOX12, ABCC5, YTHDF1, SIPA1L1, CXXC4, PPP1R14B, SLC35A5, GBA2, RPL17, TNRC6A, SYNPO, ATOSB, BBX, TYK2, STON2, SNRPN, EIF4G1, DBNDD1, LRIG2, USP9Y, KIF3C, SLC16A9, TET1, SFXN3, DNASE1L1, USP1, ELF2, RSF1, PIGV, SIM1, XPOT, TOMM40L, AMBRA1, ATG4A, MIS12, NAP1L4, KBTBD2, FMNL2, TOR1AIP2, PKNOX2, ADCK2, ZNF518A, C10orf71, ZNF689, MBNL2, OSBPL2, DRAM2, DCUN1D3, ZDHHC6, CDKN2B, BRD3OS, MREG, PHACTR2, CDKL2, RC3H2, GNPAT, PTGER4, ANP32E, SPHK2, ZNF597, CAMSAP2, NETO1, ZNF611, C4orf33, CHRNB2, FGD2, GFRA1, HIPK3, MTF1, EMD, ACBD5, NUDT4, RNF34, ZNF174, KCTD18, SNX33, ZC3H7A, SACK1G, C2CD3, PIH1D1, PUS7L, SLC9B2, SPMIP4, GRIK2, MEA1, AURKAIP1, PSMG3, KDR, BSCL2, ZNF260, OSR2, MBD5, SHLD2, TENT2, USO1, TMEM51, RBM7, RNF8, PPP6R2, ZBTB37, KLF13, S1PR1, BACE1, IFT80, FAM131A, KXD1, MGAT4B, CDK8, OGG1, CCAR2, TMEM63A, STYX, STARD7, SLC30A9, ADGRA3, TTBK2, CDC42BPA, EXTL1, TRIP11, THTPA, TYW3, UBOX5, ZNF668, LRIG1, PHF3, MBNL1, TMEM150A, MAF, DXO, IL24, CLOCK, BFAR, RNF145, MTRES1, HERPUD2, FEM1A, ROBO2, RWDD1, ZBTB39, GPATCH4, TNFRSF1A, TCTN2, KANK1, TAF4B, TCF4, AMMECR1L, FAM53C, VRTN, PLAG1, MTR, SIRT2, TFAP2A, RASA1, HSF1, BCS1L, PIGM, RAB22A, AXIN1, CDC42EP4, TSPAN12, PIK3CA, ZHX1, FAT1, ALDH1B1, ZNF17, GPR39, CEMIP2, RTEL1, PPP6R1, MOSPD2, LEF1, CDC26, HYCC1, CGGBP1, LAYN, FAM13A, BMP5, RUSC2, TANK, PNPLA8, GLUL, DEDD, NBEAL1, NCOA3, MAPKBP1, RHEB, ASXL2, C19orf44, SCN5A, ADRB2, BCL2L1, TMEM125, COMMD5, FJX1, NDUFC1, SMS, CSRNP3, PALD1, RTN2, AP4E1, PIGW, RHOBTB2, RPTOR, CENPO, ZNF592, ERCC6L2, CPED1, GHDC, RHBDD1, ITCH, SPOP, RPS6KC1, NFE2L1, TRMT1, ZNF543, TMEM64, KIF3B, KATNB1, ZNF248, PLEKHG3, TSC1, KLF4, SMARCD3, BCL11A, CES2, FAM234A, RASSF2, KHK, TBC1D16, EBAG9, SMIM3, METTL4, SLC25A44, ETF1, NXPE3, PLEKHM3, RHOB, FAM110D, USP6NL, KIRREL3, PRKAG2, POLR3H, TRIM62, SRCAP, ECHDC1, ZFYVE26, USP32, BAD, CUL5, CD2BP2, SPRING1, INTS13, PSD4, KCNJ8, YIPF4, FBRS, CDR2L, MOB3B, RPA2, SBF1, SLC10A3, IER2, KIAA0040, SOCS4, SBK1, KIAA1191, PLPPR2, TECRL, NSUN6, OCIAD1, ZNF317, PRR14, YIF1A, PEX12, GPR137, CCDC80, SLC45A4, MTFR1, CYP2R1, TMEM126B, SH3RF2, ELOVL6, NUDCD1, CSGALNACT1, LARGE1, ST3GAL1, ZNF621, LIG1, ADAMTS9, FGF7, UBL7, CYP39A1, NINL, CPSF2, PLK4, SNX19, MFHAS1, NUP50, WNT5A, GULP1, FBXO9, NFE2L2, MTHFD2L, MID1IP1, SLC68A1, B3GNT5, PTP4A2, SLC52A2, RPL13, GPATCH2, ICE1, HPS4, BMP2, ZNF142, SVIL, GATA2, MSL2, KCTD1, ITGB1BP1, AIRIM, CPLANE2, GFOD2, KBTBD11, PCDH7, TMEM230, RAI1, SERTAD1, SH3BP4, CARF, CFAP221, ZNF501, MEGF8, SYTL5, ZDHHC3, MATK, GOLGA4, HYCC2, PROSER1, AGBL5, PPARD, OTUD4, OPA1, SOCS2, SMG7, ST3GAL3, ZFHX3, PIAS2, TRIL, FBXO44, STX17, ANO6, ZC3H11A, LZTS3, NBPF1, ANKRD11, C14orf93, SLX4, POT1, ABHD13, SMG5, ASB7, SERP1, EPN2, NET1, ECSIT, HR, NLGN4X, TYW5, MAP3K3, ANGEL2, CTDSPL, TOGARAM1, VEPH1, BBS12, FOXN3, RNF11, NKX2-5, BRF1, EXT1, SMUG1, TNFRSF14, PHETA1, RPL26, PLCL1, LZIC, LTAP1, FIGNL1, TCP11L1, LSM1, HACL1, CLASP1, AKAP8L, PPP1R16A, RNF13, CIAO2A, POC1B, MAPDA, REV3L, BLTP3B, SLC38A6, MED7, SLC11A2, ZKSCAN2, PCGF5, ARHGEF9, GAS1, DUSP16, IGF1R, RAB31, THAP7, USP21, MAN2A2, GPAT4, SMAD5, JADE1, FGD1, TSPAN33, MGLL, MTUS1, ERMAP, ATXN1, TRAF7, DCAF12, JPH2, AP5M1, SLC30A5, SH3KBP1, GSK3B, TLK1, PTPN4, PLAGL1, HELZ, RHOQ, SEMA6D, ZNF496, PLXNB2, GGA1, ICA1, CREB3L1, ZSWIM1, SRD5A1, RSPH3, SLCO2B1, PRRC2C, RIPOR1, RALB, DIPK1A, RHOBTB1, RIC8A, RAB12, CC2D2A, ZKSCAN5, NACC2, NAGA, DSEL, FBXL3, CRLS1, GSTCD, GAL3ST4, ZNF652, DCP1B, PXYLP1, CEP104, ZBTB4, PDZD8, BTG1, PCGF3, RAB23, MOK, ABHD2, RAB11FIP2, HERC4, UQCC6, MLLT3, HYAL2, CNOT1, KIDINS220, GPR19, SEC14L1, INPP5E, FILIP1, MBD4, CEP78, FANCI, MANSC1, ZFTRAF1, VASH2, DCAF13, APBB2, BCAR3, THAP2, SLC37A4, ARL6, RARB, UGDH, HAND2, DARS2, HIRA, NCKAP5L, KIF9, WASHC5, GRAMD2B, DTX3, PHF19, ANAPC15, LYPD6, HIPK1, ENOX2, ZNF202, TASP1, WAC, FER, PPP1R15A, NCK2, ZDHHC1, PPP1R37, M6PR, IL20RB, POLQ, ANAPC1, CUL1, ANKRD52, SH3BP5L, COA6, CDKN2C, IPO13, KCNH2, CFLAR, NCOA2, PTPRG, C17orf107, THOC6, STING1, SLC20A1, ZNF664, CCDC159, MPHOSPH9, C5orf22, HDAC9, TYW1, ZBED5, FLAD1, RELL2, NRP1, NEURL2, PSMC5, ZNF816, SETD5, ZSCAN32, SORBS2, CLMB, DEXI, LINS1, DACH1, OSBPL11, LDB2, ESCO1, ZNF790, ZFYVE1, LPAR2, GEMIN6, PCNX4, NCOA7, LATS2, FANCB, CHST2, SETD1A, BUD31, PCED1B, SLC39A11, PDE8A, TRIP12, AFF1, RABGGTA, PPP1R15B, C11orf71, ARL4C, RNF130, DLC1, MRS2, SCAF4, FOXN2, SNRK, PSKH1, ZC3H12A, MTSS1, TIGD2, SIRT5, PSMA1, URI1, SLC38A1, N4BP2, RAB11FIP3, RTN4R, ZNF461, WRN, ERRFI1, SH2B3, IBTK, MZF1, ZNF672, EEPD1, ARHGEF11, COX14, SPOPL, THUMPD3, P2RY1, BRD3, ATP11B, MIGA2, WDR20, GNAZ, SCMH1, RNF138, MIEF1, PITX1, ARHGAP24, ZNF45, FUT8, PIK3C3, KIF16B, TMEM243, ST6GAL1, WDR86, MYEOV, RBBP8, RHOBTB3, KLHL36, FBN2, ASPHD2, FGD6, CCDC90B, STAT6, SRSF5, CHSY1, MACF1, ELP1, DCAF11, MICAL2, DR1, CDADC1, ERLIN1, GPRASP3, KLHL9, NUDT2, HS3ST3B1, MRPS21, BPNT1, FASTKD5, PTPRK, GAS2, PIGF, GNG4, ZNF10, PPP4R3B, SLC35E3, MAP4K3, SGIP1, GJB3, ACAA1, ZNF134, CDC27, MYO18A, EDC3, PCBP4, VWA7, LIMK2, MMD, ZNF429, PLEKHO1, NR2F1, SPRY2, SLC39A8, DEF8, ZNF521, KBTBD3, EVL, CACNA2D2, NACC1, ARSJ, FGFR1OP2, CCDC85B, KIF18A, ZNF561, UBE2V1, ZNF610, ZFAND4, RAP2A, CEP128, ADAT3, ZBTB14, PALS1, AMOTL1, MAP3K20, AKR1A1, PRDM4, RARG, RFX5, ZNF586, NHSL1, ST6GALNAC3, RPL9, AZI2, RHBDD3, SLC30A4, IKBKE, PNMA1, MCRS1, ZNF770, SMIM15, KIAA1958, FAM120AOS, ZNF714, MTUS2, KCNAB2, ANKRD13C, EFNB1, CEP68, FBXO40, ZKSCAN4, RAB17, KBTBD6, RNF152, WDR4, RIF1, RUNX1, TAOK3, SPRTN, PDIK1L, NIPA2, LRP11, TMEM129, EIPR1, SLC45A3, PPP4R3A, ARHGAP33, IL6ST, FAM222B, CENPN, NDST1, LIMA1, EEIG1, CTBP1, GFOD1, RITA1, SELENOF, ZNF148, GFM2, AKAP9, BPGM, VGLL3, TNFRSF21, PRMT2, STN1, BRD2, LSM10, PHF12, TMEM177, LDAF1, TMEM45A, GUCY1A1, ATG13, HNRNPC, BDNF, CILK1, PHTF1, CDC42BPB, RNF168, ACVR2B, ZDHHC7, CAB39L, ZNRF2, USF1, ZBED4, PTPRF, DHX30, EOGT, TBL1X, ZNF316, ABLIM3, FDPS, RBFOX2, GALNT11, PALM, PLD5, PHYKPL, PIK3R1, ZDHHC4, WIPF2, TRIM56, CCNC, PIP5K1A, GPR153, POLR2I, NEK8, NUMB, ZNF146, E2F1, ANAPC13, RIOK1, CYYR1, ATG4D, GPR63, TMTC4, PCNX1, TRIM41, GBA1, DDHD2, RPS15A, MEGF6, MARCHF5, RFFL, NOTCH2, ELK4, CDC14A, YARS1, ERBIN, TMEM198, PTPN13, USP53, ACP6, CUX1, GJA3, SHB, RBPJ, NR3C1, GLT8D1, DZIP1, LYRM1, RAF1, VCF2, COX16, MRPL13, AKAP11, MTIF3, CANT1, DENND5A, SLC35H1, TST, ZNF227, DCAF6, COPS5, ZNF568, CLCC1, MMS22L, MYO19, NR2F2, CEP63, PGAP6, SLMAP, SERPINB7, TLE1, DCP2, SIDT2, ZNF184, CCP110, ZDHHC14, GPT2, NETO2, DTNA, RFTN1, ABL1, IGSF8, GRB2, SUPT5H, GPBP1L1, ZNF33B, SLC36A1, MINK1, FZD9, B4GALT4, DUSP18, BBIP1, TLNRD1, NKAPD1, IKBIP, ZNF891, EI24, KCNK5, FARP2, DNAJC19, DCAF8, KRT8, POM121, RNF41, CIB2, PHF7, AMZ2, TOR1AIP1, CBX5, HRAS, CENPK, GARRE1, PTPRA, MYNN, KIAA0319L, C2CD5, IGSF3, RHNO1, DBP, UBE3A, ZNF32, INSYN1, GMPPA, SUCO, CPEB4, PDCD10, PLXNA2, P4HTM, PRRC2A, RGMB, EOLA1, CCDC88A, METTL22, FHIP1B, ABCA7, MAPK4, STX7, PRKX, THYN1, PRSS12, SCN9A, EHBP1L1, ARHGEF12, ZNF740, JAG1, SF1, RABEP1, ARMC10, C8orf88, ADAMTS4, MARCHF9, MORF4L2, CHST15, ROR1, SLC61A1, PCED1A, RPL34, JHY, SLC16A5, UBE3C, MTIF2, DMXL1, ATP2C1, IMP3, UBE2E3, SUCLA2, LUZP1, ERVMER34-1, CCDC106, RTN4IP1, SLC35E2B, SMIM29, GOLIM4, STAMBP, SEMA4D, ELL2, NIPBL, KCNMB1, SH3BP2, ZNF35, LIN28B, CLPTM1L, LPGAT1, MTSS2, NEK6, TCEA1, BIRC2, ZNF124, SMO, TPCN1, SLF2, CNOT7, CREB3L4, ZSCAN5A, STK11, REPS1, DAXX, SLC35C1, PAFAH1B1, SLC16A14, ATXN1L
